Source: Rummagene, which extracts columns of genes from supplementary tables. Genes are given as human symbols even where the study used another organism, and not in the table's order.

Genes (6): TRIM63 GPNMB CCL2 CCL5 CXCL16 NOS2
Column: molecules-24-00760.nxml--Gene_Symbol
Caption: wound healing or bone healing-related genes. The functions of these genes are described in **Table 3**  Target genes related to tissue healing or bone regenerationNOS2GPNMBCXCL16CCL2CCL5TRIM63

Paper: PMC6412638
